Paper: PMC12748767
Gene lists read by software from the paper's tables and supplementary files (Rummagene). Names were converted to human gene symbols, whatever the organism studied; row order is not kept.

Column: 41419_2025_8368_MOESM2_ESM.docx-4-GeneName
Genes (228): PDLIM1, HYPK, EIF5A, PGAM1, RPS9, EIF3K, GSTM3, NHP2, SRM, PDHA1, NAPA, ARPC2, ATG4B, PPIH, HSPA9, YBX1, PA2G4, GOT1, FKBP1A, CSTB, ATIC, PFDN5, TIMM13, RARS1, HSPD1, TOMM5, RPS7, ALDOA, ENO1, DNM1L, PARK7, RAB7A, DSTN, HSBP1, NDUFA5, RAB14, LRPPRC, NIFK, CYB5B, PCMT1, CCT5, GPX1, TPM4, RPLP2, ACTN1, AKR1A1, SUGT1, GRWD1, EIF2S1, SNRPD2, CDV3, GGCT, HSPBP1, PSMC3, PPIA, HNRNPM, S100A11, RUVBL2, RPL23, PLIN3, RAB32, LSM8, PSMC4, RPS3, ANXA6, POLR2H, RPP30, CHORDC1, DYNLT1, ELOC, BTF3L4, PPA1, AHSA1, CDK1, RAB1B, UFM1, EIF1, CFL1, ALB, FABP5, GAPDH, PSMB2, TSEN15, RPL9, WDR12, RPS16, PCBP1, BOLA2, CLIC1, RPS17, CLIC4, PSMA1, SPRR2D, TUFM, PHB2, PEBP1, ARF1, MT2A, TCP1, PCBP2, PRDX6, ANXA5, COTL1, SAR1A, EHD1, PKM, NUDT2, HSD17B10, AHNAK, DNAJC9, EEF1D, RPS3A, AKT1, NUDT21, MRPL27, PIK3C3, ACAT1, CAPZB, YWHAZ, NIT2, NSDHL, MDH2, SRXN1, DDX41, PSMA4, HADHB, ATP5PD, GDI2, GNPDA1, KRT14, HSPE1, PAFAH1B3, TUBA1B, PRDX1, TOMM22, SF3B5, RPS12, TIMM9, PITPNB, PPP1CB, RPS4X, CCT2, PCNA, EIF4A1, RPL30, PSMA6, NDUFB1, ATP5F1B, DYNC1LI1, PLEC, DIMT1, KRT18, MRPL11, COX6B1, MRPL15, EMG1, CCT3, ADK, NUTF2, RPS2, PSMD13, LAMTOR1, RNH1, RPLP1, NAA10, FKBP4, HINT1, CSE1L, PRMT1, LSM2, ILF2, RAB5C, DARS1, G6PD, TRMT112, VCP, STRAP, RACK1, HSPB1, MYL6, TAGLN2, ESD, GLO1, AK2, ELOB, NDUFA3, GNG12, SNX3, CBR1, PFN1, PRDX5, SAE1, DTYMK, CCT7, ANXA1, MDM2, MAPRE1, CAP1, SPRR2B, NOP56, PDHB, SRI, PGK1, RHOA, VDAC1, RPS15, LDHA, ATOX1, EEF2, TPI1, RAB2A, NME1-NME2, NSUN2, HDDC2, VIM, RPA3, PSMC2, MAGOHB, ANXA2, TUBB, LGALS1, EEF1A1, PHB1, CCT8, RP9, TXN, APRT, BASP1
